Paper: PMC10891343
Source: Rummagene, which extracts columns of genes from supplementary tables. Genes are given as human symbols even where the study used another organism, and not in the table's order.

Column: mmc2.xlsx-FIP_ToxCast_Raw-GENE_SYMBOLS
Genes (185): ABCB1 ABCB11 ABCC2 ABCC3 ABCG2 ACLY ACOX1 ADK AHR ALPP APOA5 AR ATAD5 ATF6 BAD BAX BCL2 BCL2L11 BID CASP3 CASP8 CAT CCL2 CCL26 CCND1 CD38 CD40 CD69 CDKN1A CEBPB CFLAR COL3A1 CREB3 CSF1 CXCL10 CXCL8 CXCL9 CYP19A1 CYP1A1 CYP1A2 CYP2B6 CYP2C19 CYP2C8 CYP2C9 CYP2E1 CYP3A4 CYP3A5 CYP3A7 CYP4A11 CYP4A22 CYP7A1 DDIT3 DIO1 DIO2 DIO3 E2F1 EGF EGFR EGR1 ESR1 ESR2 ESRRA ESRRG ETS1 EZR F3 FABP1 FAS FASN FGFR1 FMO3 FOXA2 FOXO1 FOXO3 GADD45A GADD45B GADD45G GATA1 GCLC GLI1 GSTA2 GSTM3 H2AX H3-3A HDAC1 HGF HIF1A HLA-DRA HMGCS2 HNF4A HSF1 HSPA1A ICAM1 IGF1 IGFBP1 IL1A IL6 IL6R IRF1 JUN KCNK1 KDR KRT19 LDLR LIPC LPL MMP1 MMP10 MMP3 MMP9 MTF1 MYB MYC NFE2L2 NFIA NFKB1 NQO1 NR1H2 NR1H3 NR1H4 NR1I2 NR1I3 NR3C1 NR4A2 NRF1 ONECUT1 PAX6 PDK4 PEG10 PGR PIK3CA PLAT PLAU PLAUR POU2F1 PPARA PPARD PPARG PRKACA PTEN PTGER2 PTPA RARA RARB RARG REV3L RORB RORC RXRA RXRB SAA1 SDHB SELE SELP SERPINE1 SHH SIRT3 SLC22A1 SLC5A5 SLCO1B1 SMAD1 SOX1 SP1 SREBF1 STAT3 SULT2A1 TGFA TGFB1 THBD THRA THRSP TIMP1 TIMP2 TNF TNFRSF1A TP53 TRHR TSHR TUBA1A UGT1A1 UGT1A6 USF1 VCAM1 VDR XBP1

Column: mmc3.xlsx-PRZ_Toxcast_raw-GENE_SYMBOLS
Genes (185): ABCB1 ABCB11 ABCC2 ABCC3 ABCG2 ACLY ACOX1 ADK AHR ALPP APOA5 AR ATAD5 ATF6 BAD BAX BCL2 BCL2L11 BID CASP1 CASP3 CASP8 CAT CCL2 CCL26 CCND1 CD38 CD40 CD69 CDKN1A CEBPB CFLAR CKB COL3A1 CREB3 CSF1 CXCL10 CXCL8 CXCL9 CYP19A1 CYP1A1 CYP1A2 CYP2B6 CYP2C18 CYP2C19 CYP2C8 CYP2C9 CYP2E1 CYP2J2 CYP3A4 CYP3A5 CYP3A7 CYP4A11 CYP4A22 CYP7A1 DDIT3 E2F1 EGF EGFR EGR1 ESR1 ESR2 ESRRA ESRRG ETS1 EZR F3 FABP1 FAS FASN FMO3 FOXA2 FOXO1 FOXO3 GADD45A GADD45B GADD45G GATA1 GCLC GLI1 GSTA2 GSTM3 H2AX H3-3A HDAC1 HGF HIF1A HLA-DRA HMGCS2 HNF4A HSF1 HSPA1A ICAM1 IGF1 IGFBP1 IL1A IL6 IL6R IRAK4 IRF1 JUN KCNK1 KDR KRT19 LDLR LIPC LPL MMP1 MMP10 MMP3 MMP9 MTF1 MYB MYC NFE2L2 NFIA NFKB1 NQO1 NR1H2 NR1H3 NR1H4 NR1I2 NR1I3 NR3C1 NR4A2 NRF1 ONECUT1 PAX6 PDK4 PEG10 PGR PLAT PLAU PLAUR POU2F1 PPARA PPARD PPARG PTEN PTGER2 PTPA PTPN2 RARA RARB RARG REV3L RORB RORC RXRA RXRB SAA1 SDHB SELE SELP SERPINE1 SHH SLC22A1 SLCO1B1 SMAD1 SOX1 SP1 SREBF1 STAT3 SULT2A1 TGFA TGFB1 THBD THRA THRB THRSP TIMP1 TIMP2 TNF TNFRSF1A TP53 TRHR TSHR TSPO TUBA1A UGT1A1 UGT1A6 USF1 VCAM1 VDR XBP1

Column: mmc4.xlsx-CAR_ToxCast_Raw-GENE_SYMBOLS
Genes (180): ABCB1 ABCB11 ABCC2 ABCC3 ABCG2 ACHE ACLY ACOX1 ADK AHR ALPP APOA5 AR ATAD5 ATF6 BAD BAX BCL2 BCL2L11 BID CASP3 CASP8 CAT CCL2 CCL26 CCND1 CD38 CD40 CD69 CDKN1A CEBPB CFLAR COL3A1 CREB3 CSF1 CXCL10 CXCL8 CXCL9 CYP19A1 CYP1A1 CYP1A2 CYP2B6 CYP2C19 CYP2C8 CYP2C9 CYP2E1 CYP3A4 CYP3A5 CYP3A7 CYP4A11 CYP4A22 CYP7A1 DDIT3 E2F1 EGF EGFR EGR1 ESR1 ESR2 ESRRA ESRRG ETS1 EZR F3 FABP1 FAS FASN FMO3 FOXA2 FOXO1 FOXO3 GADD45A GADD45B GADD45G GATA1 GCLC GLI1 GSTA2 GSTM3 H2AX H3-3A HDAC1 HGF HIF1A HLA-DRA HMGCS2 HNF4A HSF1 HSPA1A ICAM1 IGF1 IGFBP1 IL1A IL6 IL6R IRF1 JUN KCNK1 KDR KRT19 LDLR LIPC LPL MMP1 MMP10 MMP3 MMP9 MTF1 MYB MYC NFE2L2 NFIA NFKB1 NQO1 NR1H2 NR1H3 NR1H4 NR1I2 NR1I3 NR3C1 NR4A2 NRF1 ONECUT1 PAX6 PDK4 PEG10 PGR PLAT PLAU PLAUR POU2F1 PPARA PPARD PPARG PTEN PTGER2 PTPA RARA RARB RARG REV3L RORB RORC RXRA RXRB SAA1 SDHB SELE SELP SERPINE1 SHH SLC22A1 SLC6A4 SLCO1B1 SMAD1 SOX1 SP1 SREBF1 STAT3 SULT2A1 TGFA TGFB1 THBD THRA THRSP TIMP1 TIMP2 TNF TNFRSF1A TP53 TRHR TSHR TSPO TUBA1A UGT1A1 UGT1A6 USF1 VCAM1 VDR XBP1

Column: mmc4.xlsx-CAR_ToxCast_Sorted-Unnamed_6
Genes (5): AHR CYP19A1 CYP1A1 CYP1A2 CYP2B6
